Paper: PMC11928801
Source: Rummagene, which extracts columns of genes from supplementary tables. Genes are given as human symbols even where the study used another organism, and not in the table's order.

Column: mmc1.docx-2-GENE_ID
Genes (7): CREB1, CXCR4, CXCR5, CXCR6, FCGR1A, IL17B, TRIM61
